Paper: PMC11299767
Gene lists read by software from the paper's tables and supplementary files (Rummagene). Names were converted to human gene symbols, whatever the organism studied; row order is not kept.

Column: ijo-65-03-05674.nxml-Table_I-Regulator
Genes (5): METTL14, METTL16, METTL3, WTAP, ZC3H13

Column: ijo-65-03-05674.nxml-Table_III-Regulator
Genes (5): YTHDC1, YTHDC2, YTHDF1, YTHDF2, YTHDF3
